Paper: PMC3584141
Source: Rummagene, which extracts columns of genes from supplementary tables. Genes are given as human symbols even where the study used another organism, and not in the table's order.

Column: pone.0057045.pdf-0-Unnamed_0
Genes (10): SLC35A2 UGT1A1 UGT1A10 UGT1A3 UGT1A4 UGT1A5 UGT1A6 UGT1A7 UGT1A8 UGT1A9
